Paper: PMC5094908
Source: Rummagene, which extracts columns of genes from supplementary tables. Genes are given as human symbols even where the study used another organism, and not in the table's order.

Column: v1.xml-Table_1-Unnamed_1
Genes (16): GAPDH, MAP2, ENO2, PRKN, MBP, OLIG2, GFAP, DCX, S100B, GALC, PINK1, TUBB3, DRD2, TH, KCNJ6, SYN1
